Paper: PMC9098146
Source: Rummagene, which extracts columns of genes from supplementary tables. Genes are given as human symbols even where the study used another organism, and not in the table's order.

Column: 11042_2022_Article_13129.nxml--Feature_Set
Caption: a significant effect on the respective feature. The p-values obtained are shown in Table **8**  Feature Importance using ANOVA testF2F3F4F5F6F7F8F9F10
Genes (8): ATP5PF F10 F2 F3 F5 F7 F8 F9
